Paper: PMC11133409
Source: Rummagene, which extracts columns of genes from supplementary tables. Genes are given as human symbols even where the study used another organism, and not in the table's order.

Column: 42003_2024_6356_MOESM2_ESM.pdf-1-Gene
Genes (10): ATF4 CARS1 DDIT3 GADD45B GPX3 OSBP2 PDRG1 RASSF1 RPL22L1 SMOX
